Source: Rummagene, which extracts columns of genes from supplementary tables. Genes are given as human symbols even where the study used another organism, and not in the table's order.

Genes (2360): ZNF777 NR2F6 PLEKHB1 CYP2R1 MAGED4B NRF1 CAMKK1 ETV3 TMEM252 DIABLO SAMD4B IBTK SKOR1 NCAPD3 MMP16 CFHR3 NT5E HRCT1 RIMS2 SCUBE2 HOXC6 TTLL13 OR9Q2 PLA2G3 ARRDC3 NDN MYO18B PTK2 MC4R ABHD4 CSNK2B ZMYND8 GPR155 ESCO1 SMN2 IL17RE NOL12 PARS2 CYP2B6 BTBD16 TTR PROP1 IL20RB TRIM10 SLC7A14 RAB11FIP5 TRABD KRTAP5-4 BAIAP3 TBCCD1 ZNF385D PPP1R7 TM2D1 INTS8 DHRS11 BRAT1 AHNAK CHI3L1 IFT46 VAMP8 PMAIP1 PHPT1 BTBD18 TCAF1 KIFC3 CYRIB OR7D2 DHX33 EPHB4 ROR2 CRKL CERS6 CEP57 RCN1 CLVS1 GUCA1A DLX4 PITX3 LPCAT3 BOD1L1 DYRK2 GASK1B ECT2L CDKAL1 CEACAM1 JADE2 LRRC7 RBM47 GADD45A MRS2 CENPF CEP152 MIA3 TEX101 PEAR1 OR6C74 UBE2N CDR2 RND1 GSG1 PTTG1IP OR5M3 MOCOS PGBD5 AKAP1 FNBP4 PIP5K1A FAT3 RNF113B MIDEAS SOX21 NAA50 UTP20 PSMD9 MED31 NFKBIE ITGAL NEFH KCNA6 OR51E1 CTRC MEIS2 CPEB1 MGMT KIF20B JPT1 GRK5 JAM3 HOXB1 PLK1 ANG SLC30A1 METTL17 CD226 PIK3R1 NUP107 FAM156B ENPP6 DCST1 HS3ST3B1 SATB1 LYPLA1 BET1L SIGLEC11 IHO1 MYC TMEM169 MLPH MTUS2 DSC3 TRPV2 TARS2 THSD7A CEACAM8 FAM204A PRSS21 LPIN3 BCORL1 ACAT1 ZYX OSGIN1 NOP14 C1QTNF3 DSE TMEM171 ARF4 RNF115 TUSC1 FBXO38 RPS3A KRT77 ETS1 CXCL12 KCNB2 FMOD HHIP MPZL1 SLC5A9 RIMBP3 DOCK6 VN1R4 ACAT2 ZNF573 ZNF367 CTNNA1 CABP5 METRN RPL28 SLC22A4 ZNF324B FOXJ2 MICA SLC25A28 PI4K2B FDCSP MIEF1 SPRY2 RALBP1 RFXAP PSMA8 WBP2 SELENOO HTRA1 TMX4 FOSL2 TRAPPC11 ZNF697 WASHC5 PHYHIPL GDA ADAMTS12 ARL14 FGL2 S100A8 GPD1L SLC30A3 PRG4 SLC34A2 POMP RENBP MET ARID4B THTPA TAGAP TM9SF3 PSMC2 DPEP1 DNMT3A CORO2A ITGAD STYX USP18 RABAC1 LCP1 AMPH TPM4 TPD52L2 IMPACT OR56B1 GCFC2 IL17D METRNL NDUFAF6 IGF1R RNF20 USP13 TAOK3 RORA MOSPD3 PLCD1 CTNND2 SGTA GSDMB ESPL1 PPM1K DPT ZNF706 MTPN TRIM64 SKIL KIAA0513 HILPDA CCL17 SPIDR ROBO3 UGT2B17 COPG1 PAQR8 PLSCR1 SCGB1C1 SRGAP1 COL14A1 C6orf58 KCTD18 GLT8D1 TUT4 TMCC2 TBC1D9B HCFC1 EFTUD2 SGPL1 ADARB1 ACOT11 GLB1L MRO RHOBTB1 ADGRF1 KAT2A NDUFV2 SNRPD1 SLAMF8 MSR1 ZNF397 MIER3 TRPM8 SLAMF9 MFAP5 GPR25 NINJ1 KLHL15 NEDD4L PIEZO1 ZNF738 SRSF4 RAB36 LINGO3 REL ACADVL TMEFF2 TSC22D4 PTHLH DBNDD1 FZD4 LMO1 ZNF346 HLTF SLPI FST SPIN2A TEX261 CHRNG DEFB104A CADPS2 FCN2 LIN52 ARMCX5 SVIL ODR4 ADPGK CFAP46 GCAT TRPC4AP SNED1 C1QL2 OGDH NKX2-1 CEP295 PPP1R14A SELENBP1 H2AC21 SAMSN1 INPP5D PPTC7 UCKL1 C11orf86 CNTN4 RGS16 KIAA0825 CALHM3 MTR TGM7 IDH1 CYP2D7 AP1S3 LAD1 HDAC3 MTERF1 NHS RPAP3 P4HB CPNE5 GABBR2 OR4C6 RAB3IL1 PTGFRN C8orf34 VEGFA GABRA4 FOXA2 ZFHX3 FUT6 UTP4 KRTAP10-6 CDC42SE1 PPP1R1A TUBA8 TAL1 FNDC1 HOXC4 CENPC TP53TG3B COX5B USH1C CARF MARCHF6 GGTA1 MLC1 PLXND1 MAP3K7 NCS1 TMEM141 SERPINB3 KRT16 MICALL2 CXXC5 MARCHF5 NPHP4 CBR1 SEMA6C GALNT10 DAW1 FOXD1 ATP11A CPS1 H3C12 DNAJC30 HTN3 OR2L13 GPRC6A RFX3 SORBS3 ARFIP2 RCHY1 POU4F1 RASGRP1 BORCS6 AFF4 CMIP COL17A1 AWAT2 GRIN1 ABTB3 C5orf15 CCL27 DSP BIVM SPMIP6 URGCP TERB1 INPP5K PPP2R3B SETD7 BDKRB2 GSAP CCDC91 RAP2C ZFP41 FAM170A PSMF1 PIK3C2G MAGEA1 DKK1 CDYL2 NTRK2 CD1A ITIH1 SGCA OTUD5 ZNF282 DCHS1 VDR DIAPH3 C2CD4B MVK FMN2 TMEM128 DDX31 REG3A LNX1 GPS1 SMCHD1 ARR3 SSX3 EDAR PDE12 ANKK1 UBAP2L LRCH1 LCK ARMCX2 PTCHD3 DGCR2 UBE2G1 KCNIP2 TACR3 SLCO2B1 DNASE1L3 NACAD TUB ZNF219 NETO2 OVOL1 CCL3L1 FUCA2 NIFK RIN2 FHIT PARN PRDM13 KIF2C MS4A14 WAPL RALGAPB CCDC112 OR5M9 MIOS DNAH9 IRX2 SLTM PTBP2 ATF7 NCKAP5L FGL1 CCNL2 FYN PPP2R3A ABCC5 BID PMS2 NCAPG ADGRG1 POPDC1 SNX25 NCR3LG1 HECW1 ZNF223 SH2B1 TUT7 DPF3 AP2M1 LHX5 EPHA3 CAMK2G MAOB PHF8 INTS3 TOP1MT STK32A SH3GL2 MAPK4 ZBTB3 SLC2A3 PTPN3 RBIS LRRC56 RSPH6A ANKRD10 CIB4 PFKM HOXB3 AK9 ZNF599 OR2K2 GPR35 TMEM121 ADAD1 ACSM4 TXLNA CCDC39 SCGB2A1 IMPDH1 SEPTIN3 TGFBR2 AMOTL1 TUBB8 QKI SP6 DIPK2A LRRC66 EBAG9 SH3RF1 RASSF4 DALRD3 FGF1 SEMA7A MAP3K2 CDH18 ZNF479 KCNH4 PAX3 KLF4 NLGN1 FAM199X NCOA1 COP1 BAHCC1 USP3 PGRMC2 C1QA UGT2B15 EXT2 SLC5A6 NTNG1 GOLGA4 IRX1 ASB16 LRRN1 RPF1 CNGA1 TMPRSS5 FLRT2 MARCHF9 ALDH1L2 ZNF804B CITED4 TNS1 ARL4C DENND2B PLCB3 OXER1 FSHB PUF60 PNPLA2 PI4KB METTL8 COL23A1 TES BCAS3 PUM3 C1QTNF6 RBM19 KCNK17 TRANK1 METTL1 PRELID2 NDOR1 PITPNM3 ACTN1 PTH1R SGO2 ZMYND11 OR4C3 TMPRSS4 MAK RIMS3 MAP3K20 CHRM2 MAPK10 SEMA6A KERA SLITRK5 UNC5D AGO2 CUZD1 CHST1 HK1 MEGF10 FABP1 TBC1D16 ATP4A LRRC49 IMPDH2 TAOK2 FBH1 WNT10A KCNC1 ZDHHC3 FKBP2 BIK MTSS1 RAB11FIP3 NPPA CR1L KRIT1 SLC5A4 WHRN SOST RIPPLY1 KCTD17 RPP25 SHROOM4 ITM2C VAMP5 GNG2 ZNF682 SLC41A3 GAR1 VGLL3 IFNAR2 NKRF MANBAL OXGR1 ARHGEF10L PACS2 KCNAB1 LIN28A PLPP3 OGFR CFAP144 SLC1A3 CCL4L1 STRC RPS21 SLC7A2 OGT NEU4 FGG GJC2 HACD2 OR2T29 SYNE3 GATA3 PLCH1 ZMIZ1 MXRA8 RECK SCUBE3 APOBEC2 PPM1J UXT CLMB ELP2 TMEM234 PHF20L1 MYCBP CEP89 HIF1A CRIP1 UTP6 EMC8 COL13A1 PLAC8 MACF1 MC2R PEX10 FNTB PHACTR3 CAPNS1 TYR PLCE1 SINHCAF SOX4 ATXN7L1 VWA3A RAB6A C5orf58 NACC1 RPS27L DNAH10 CYP2U1 LAMA5 GFI1B EPHB1 CYP2A13 PKD1L1 DDX52 RGS14 COX10 WDR49 UCN2 PSAT1 TNFSF12 RARB CUX1 KLHL23 RNF216 ZNF727 CPNE6 GPHB5 RPS6KA5 CYP26A1 SUGCT APH1A PSG6 B4GALT3 ZDHHC20 DOCK10 KIT IL21 LGALS3 CHST2 RBFOX1 OPRD1 FBXO11 IFNK ZNF70 ITPR1 COG2 SNX32 OR13C9 DCLK3 NSD1 INTS13 IL22 CKMT1A ERICH3 CCDC144A AANAT NRIP3 PAPLN CAPS CFAP45 FOXS1 DAZAP2 ATG10 WDR13 SSTR2 TTC29 TFE3 ST13 TRMT44 B4GALT2 CRIPTO3 BATF3 PEX26 PCLO IGSF8 GIPC3 CTH CDKL1 CCM2 EXOC7 LRTOMT ASB1 SLC10A7 TBC1D3B CPA4 SPATC1L CAMK1G SRCIN1 MLLT10 SMAD5 KCNS3 LSM1 SLC25A36 DAP THSD1 DNAH12 ZNF287 SPATS1 ZNF558 CSNK1E PABPC1L2B LGMN CUBN SERPINB13 NAV2 NCAM2 MARK4 NFAT5 GLT8D2 ZBTB44 XBP1 PYGM NDRG1 YTHDF3 NUP133 OR4K15 SKAP2 SDF2 PEX6 FIP1L1 BARX2 MITF BHLHA15 C8orf74 SIK1 ASB14 PPP1R3E NACC2 TMEM132A EIF4E REEP4 SPHKAP ARPC5L LAPTM4A ZKSCAN7 ACTL9 MTMR11 NEK6 TXNL4B SERP1 MLXIP YIF1A KIF13A HBP1 TSPAN16 PCOLCE SNX20 BCL9 PRDM8 ARHGEF10 CCNJ TMEM89 MBD5 SMARCD1 WNT5B SCARA3 FOXH1 CANT1 GSC BLOC1S2 UVSSA FOXF2 OR10H2 MEI1 GPR78 MUCL3 LHX9 CYP26B1 FAM3D PEBP4 SND1 OR10AD1 RHNO1 SLC27A5 RHOXF1 LBR ZBTB8B SMARCA2 SHISA2 ESAM KLHDC10 SLC30A9 PRAP1 GRAP2 SNX14 ATP1B4 GOLGA6A NEIL3 RNF215 ADH5 FSD1 SIGLECL1 DYM SLC45A3 KRTAP5-7 TCEAL8 LARP7 FADS6 OR56B4 APEX1 CRY2 YTHDF1 RFPL2 SPDEF DACT1 NCOR2 ADAMTS13 RGPD3 USP24 SLC12A9 MAGEL2 CHRM1 FZD3 PRDM7 CHST6 GLDN ZNG1B RNFT2 CDAN1 GRB10 INTS1 FOXP4 TSSK2 CD300LD CFAP92 HOXD8 TFDP1 DPH5 PIK3IP1 FAM241A SMPD3 ANKRD30A DAPK2 ZNF197 PSME4 FURIN HNRNPH1 CNKSR2 LMCD1 TENT4B PITPNM1 MUSTN1 RAB3A ADO CXCL3 C10orf105 PUS1 ZNF629 BBS9 SEC16A PLK5 MCRS1 DEFB103A SH3D19 ALDOB C2orf68 ADGRB2 FLNC CUL1 H2BC21 SLFN13 ZBTB12 MATN4 POLR2C SLC2A13 MAD2L2 ONECUT1 HNRNPD SLC49A3 RASGRP3 SOCS1 DPEP2 OCIAD1 LY6D KCTD16 KRT17 BIRC3 SLC38A7 SLC20A2 WWC1 PAQR5 PTPN7 OR2J3 QTMAN NOC4L SPEF1 POMK ZNF140 STAMBPL1 BMP3 EPM2A SCNN1A MDGA2 PISD MYH8 DGAT2L6 RXRG FERMT3 NR3C2 LRRC39 CLDN2 PYDC1 SUPT20HL2 ZNF546 PCDH8 METTL26 PDGFD SNAPC1 ZCWPW1 TSBP1 H2AC4 ZFYVE9 SMPD1 RHOG IRAK3 MATN3 RER1 AGA HCRTR2 SPTLC1 PRCD EEF2KMT TRIM4 RHO CPNE9 MYL1 DMD ZNF442 GRIK2 CXCL17 RNF145 SHCBP1 SERPINE2 ACTL6B SLC41A1 MRGPRE TMEM163 ZNF165 RNASEH2C RAP1GAP TNS2 DUS4L MTMR4 ETV4 IKBKB AQP5 GUCA1B ANK3 ACADS SERHL2 ADAMTSL4 CCBE1 LSG1 CCDC62 DCUN1D1 GSTM2 MRPS11 ATP2B2 NEURL1B SNX15 PCSK6 FAM219A SRPK3 IL16 NDUFB11 SIAH1 TRIO CENPN C2CD2L RBMS1 CD40LG RAB8B MKNK1 PPP2R2B TREM2 HMGN4 AP4B1 ENKUR AKR1B10 TRPV3 C1orf210 HLA-DOB CYB561D1 PRSS2 COL2A1 DDOST KIAA1217 FCRL2 CACNG5 NMNAT3 LELP1 CASP10 MBNL3 SIX2 ICMT PTPN11 CFAP210 ZIC3 CRISP3 PRDM10 HYLS1 IGF2BP2 RASSF1 APBA1 TAS2R40 GDPD5 FBLN7 CTHRC1 PLEKHF1 GALNT15 NCOR1 FKBP4 RASSF2 PDLIM2 ANKRD6 CLCN4 CD28 SDR16C5 ZNF90 ZFAND2B SYVN1 PNPLA8 SCP2 SYPL1 RAB2B SPR BEND5 SNX3 SLC7A6OS PARP3 CDK10 CHST9 CPNE8 POU2F1 TEX264 OR5J2 GPR135 COMMD3 SDC4 TBC1D7 TSHZ2 MDGA1 UBE2B RABL2A GPC4 FCRLB ZFYVE21 WRAP53 HES5 CCDC25 SMAD1 IL15 CTAGE4 ROPN1B PIK3R6 GNG5 ETFRF1 NTSR1 CAPN5 TFPI CIROZ ADCY5 POU3F1 NREP ORMDL3 PTGES COL4A6 TFAM DPP10 PIWIL1 BARD1 ALDH3A1 HRH4 CD8B CCNY MRPS24 NAPA CCND2 EFHC1 COL6A2 FUT8 SLC35D4 DENND2D MAB21L2 VAX2 ZNF354A FCN1 LMX1B OSBPL5 MAPK7 KCNE1 FAM178B ABTB1 ACSL1 ODAD4 TPM3 SEPTIN8 STAB2 EPHB2 NOL7 DTX2 PPP1R9A KICS2 RAPGEF1 DEFB129 UBE2Q2 THOC6 C1QTNF7 NBEAL2 ABCA3 DCAF4 GPR4 ATP23 SCRN2 VCL FOXG1 UGT1A8 TRIM65 CACNA1C FOXR2 PLPPR5 PTPRE RPS17 FAM13B HCN4 CAV3 DEFB127 CRHR2 HHIPL2 FGD2 IQSEC1 ZNF607 TBXT SEMA6D BPIFB6 CD101 CCDC120 DNTTIP2 CDSN GLCCI1 MOCS3 POLE IL1RAPL2 MYL2 CRTC1 CYP2A7 NINJ2 PNLIPRP1 CACNA1D SERPINA1 FOXF1 DOCK7 TOB2 PECAM1 ROGDI TAF7L PTPRR ZNF180 WDFY2 DUSP23 MAD2L1 SPI1 SKIC3 SVEP1 GLRX3 ZNF83 BCLAF1 RGS10 GFRA2 GATA2 GOLGA6B IQCH AMBP CGNL1 JAK1 RIPPLY2 C2CD2 PSMD7 HEBP1 OGFRL1 PPEF1 HEPHL1 FAT1 NLN KRTAP10-7 CD300LG RUFY1 ADORA2A NCK2 HSD17B10 PRL GP1BA NTRK1 GAST MSANTD1 XKR7 SYNE2 HOXC12 ABHD2 SLC9A3 DBX1 RTN4RL2 DAAM1 RASL10A KRTAP5-11 XAF1 TLNRD1 MATR3 GGT5 THEM6 NF2 IRF2BP2 SEMA3F CYP7B1 ACP4 EHD4 DGKK BCAP31 CDH11 DGKH TENM4 ARX CREB3L1 CECR2 KBTBD6 ATP13A3 SCYL2 CDK5R1 YJEFN3 HADH MGAT3 HOMER1 FGFR2 OR1B1 NPL ZNF829 CDH20 WWP2 TSPY3 CASZ1 MTUS1 OR14I1 ARFRP1 FBXO30 PPP1R9B UGT2B11 OR1C1 CACNB2 NR4A3 CAMKV SLC7A8 ZNF784 CELF4 CFAP161 CLDN7 RAC2 PTPRM DHX16 CCDC141 RFX5 DGKA LRRK1 SEBOX MRPL47 ERCC6L AP3B2 ARAP2 CDH9 PRLR CYLC2 CDH8 CBX3 MLIP CAMP DDX17 SERPINA11 LCE2D GPR162 FAM227B IL9R KLHL29 CYP27C1 PHB1 AMBRA1 ZNF32 SPTB MEIS1 SSX4 TRPC1 TRPC6 RCN2 AMMECR1L ST3GAL1 ZNRF3 C21orf91 MIA DDX47 CLCA1 GJA3 ZBTB10 ARL9 CLDN15 ZBTB24 RBM10 WFDC12 SCAMP5 ABCA2 ASXL2 TMEM14A SPIN4 USP5 RPGRIP1 RHOF POLRMT SPSB1 LYN TMPRSS7 SIRPG NTM TRIP13 DAZAP1 TP53I11 MAP2K3 GTF2A1 CFP PLXNA2 TAS2R60 DUSP9 KCND3 OBSL1 TEAD2 FAM107B IL1R2 NSD2 NUMBL RAVER1 SCN1A RPTOR HABP2 EOMES ATF1 GPR151 SCN5A ARHGAP30 EXTL2 UBE2NL LDLR PTN ADCYAP1R1 THRB AKTIP CCDC28B GPR65 CCDC88B CLDN12 GABRA6 WWC2 LMO3 IKBKE ADORA3 PDIA3 LRATD2 SETBP1 ATP5MK PSD4 ANPEP PYY PROX1 ERICH4 NUP205 A1CF MYLK MED30 KIRREL3 PRR5L CD302 FBXO25 KCNN1 PDPK1 SLC35H1 KIF26B IFI44L ACVR1B PON2 SLC39A4 BAMBI IPO7 BDNF SMARCE1 NTMT1 C1QTNF2 CNOT10 FAM78B EIF4E1B SMARCD3 DLG5 HOXA3 TCEAL1 EEA1 TBC1D22A TMEM167B FMN1 E2F1 COL18A1 HAPLN1 ZMYND15 DAB2 IFT20 MFN2 PTP4A1 DCAF8L2 ALKBH4 TMEM205 GSTT4 COPS7A RTN1 P2RX1 RLIM KCTD3 ASS1 RGS22 EIF4E3 PCIF1 ECH1 EVPLL ERG28 GREB1L SLC22A13 LARP1 MFSD11 ATRN SCOC PDGFC TJP2 GCNT2 ACRV1 FOXO3 ARHGEF19 LMNB1 TRIM3 TMEM185B TIGAR LCMT1 SLC12A8 MCHR2 TAMALIN ERC2 DIPK2B OR10P1 SLC35E3 BRINP2 KIAA1143 TIAM2 ARHGAP24 USB1 KIR2DL4 FN1 S1PR3 EDN2 TDRD7 SPMIP7 GPR141 TMEM39A SLC3A1 WASF1 HNRNPA0 ZNF837 KDR GLI2 TOMM40 ELF4 UROS SPEG CUL2 TSPY2 TRMT10C PPP1R12A CNTN3 VPS25 RTN3 SLAIN2 SYNDIG1L TMEM87A WNK2 LPCAT1 POLD2 OR52B4 FRMD4B SLF2 PPP1R17 SGPP2 TOGARAM1 SAMD9L MTRFR RAI2 CHRM4 TLR3 DNM3 DGCR6L CCNQ SRP54 OLIG2 TACC2 ZNF2 NECAB1 IGSF1 TAB1 MORC1 TMEM80 NLGN2 CSN1S1 ARHGAP6 MLX TOP6BL ABLIM1 LTF KCTD1 ACAP1 GPAT4 EGFLAM SOX8 STIM1 CYBC1 MARK2 ELOA2 CPEB2 DEFB123 GOLGA8B ITGB5 UBE2Q1 UPK1B USP19 NRBF2 PAMR1 VSIR DMRT3 LAMB2 SIRPA CCN5 BOK ARHGEF25 ERH NUP155 ABCF2 ACTR10 HEMGN DIRAS2 TAS2R10 COL5A1 DAOA GMFB ILDR2 NAA30 PHLDB2 TUBB2B MACIR KCNA1 KAZALD1 BCR NOVA1 GTPBP1 IYD PALM KDM6B MNMIP1 KIF16B TMOD1 FAM110B POTEH MERTK ZSCAN32 MAP7D3 HPF1 PACSIN3 DSC2 CBFB FSCB TRO KIF23 IMPA1 MFNG CPAP PIERCE1 RLN2 SPRR3 NFATC2 EGR4 BCOR CCDC170 LAMTOR4 OCSTAMP TPK1 LIAT1 CST1 ZNF74 TULP2 FER1L6 OR4E2 GSN TMEM9B FLT3 NBPF1 P4HTM CFAP53 IDI1 KLC2 SFT2D1 NFYB FREM2 PEX12 IRF8 ZAR1 ELP5 LHX8 BBOF1 INHBC KYAT1 COL1A2 ZNF665 SCAMP3 OR13C8 CTSC TNFSF14 ZNF670 PSME3IP1 LRRC55 CX3CR1 GRB2 AQP9 MTM1 UPF3A VEZF1 PDIA5 ASPN GCOM1 BAD AGAP3 C9orf72 SLC7A1 GPATCH8 SH3BP4 MOB3C PRP4K GPATCH2 ARHGEF18 CPLANE1 KLHDC7A ZHX2 NDRG4 ASAP1 PNRC1 CARD10 MED14 APOO ANKLE1 ABCC8 KCNQ2 FAM20A CELSR1 TUBB6 HIGD2A KATNB1 TMEM151A STX6 ROBO2 MYOZ2 CARMIL3 ZNF211 EMC2 HSBP1 CATSPER2 RBM44 OR6F1 IRX6 LRRK2 PRICKLE1 ARL8B CABP1 CREM GALNTL5 PTPN5 MID1 CRELD1 FIGN ATN1 NUDT14 KCMF1 TM9SF2 LRFN2 LMO2 PHF3 CYBA NCF1 SDCBP2 SSBP3 FAAP24 AP3D1 CMC1 RAPGEF5 KRT72 SFRP1 PTGR3 POFUT1 RIF1 DNAH3 USP7 LIMD1 ITGA1 CELF2 DSCAM UBXN6 MAP2K5 DEFB104B FYRD1 REP15 FBXL16 MSANTD4 ZNF251 TMEM87B ZFR2 F11R ZNF790 EXOC6B HFE CADM4 MB21D2 NOL6 MYLK4 ELAC1 SLC31A2 XRCC3 CEACAM21 PHF10 CYP4A22 TSLIG3B PAQR7 CYP11A1 GSTA3 SART1 ARHGEF2 ROPN1 ROR1 E2F2 OTOL1 TMEM125 HKDC1 SNTN LMNTD2 ZNF667 MTNR1B CACNA1S AKNA STX3 FAM120B CLEC2L EFCC1 AMER3 SYCE1 PF4V1 PRPS1 DTNB IL22RA2 CXCR4 DHX29 LRRC15 CMSS1 ANKH RGN AGPAT3 C1QTNF1 HMOX1 ASGR1 HIGD1B GARIN1A PLEKHA6 AURKA IGFBP1 SERPINB9 SMARCAL1 SESN3 IRF5 CCDC93 ST3GAL6 ARPC4 HPD ESR2 IGBP1 SAXO1 ACTL6A TCP10L TSPAN18 IP6K3 HMGB1 YPEL2 ANXA8L1 RAB20 CAMKK2 VCF2 CFB GEMIN7 ANP32B PLOD2 MATN2 PARD6B PDRG1 GCNT4 IRAG1 CD44 HESX1 DNAH1 MAT2B TMEM259 ZBTB32 ANKRD1 CCDC6 EBF2 LIME1 APOA4 CAMSAP2 GPIHBP1 INF2 UTP25 DIRAS3 SYT8 SYT16 DSG1 VIPR2 MYO1C GTSF1 SMU1 DMWD SPPL3 GLMN CAPRIN2 MAP10 ZNF565 YPEL1 SERPINA9 ZNF281 SMIM19 RCOR3 CSMD2 SLC22A23 VPS4A TNFRSF11B SECTM1 FREM3 PCDH19 RETREG1 SFMBT1 CACNA1F POU3F4 CALML3 KBTBD11 GDF5 SLC39A11 FYB1 AGXT2 CNTN1 MUC1 VWA3B FAM135B CTNS H3C14 DEFB103B IL1A ADRA1B CISH TMOD2 GRK2 NTNG2 GYPC SELENOI SH2D4B NTS MPPED1 NMI ANXA7 EDIL3 NKPD1 PSMB11 SLC38A12 CREB3L2 TESK1 UBE2L6 CIMAP3 SAMD7 SAPCD2 EML2 THBS2 UBALD1 IL1B ISLR2 POLL KANK3 TBC1D10B RGSL1 CCDC196 PPP1R3D ANK2 SLC26A6 ATXN7L3 SLAMF6 GLRA1 KIF18A NCKAP5 SMC3 CDH19 VPS41 MAGI2 OVOL2 PPIP5K1 ZNF267 JAM2 ACSL4 CHRDL2 PRPF40A MPC2 CCL24 THRA POLR2B BLTP1 PILRA SSX4B DSEL TRAK1 SLC31A1 NFKB1 DVL2 RFT1 PXK OR5L1 CCDC134 GUCA2B GLIPR2 FRMPD2 FBXO9 ZFYVE28 LAIR2 PICALM CDC42BPB KREMEN2 CLBA1 SMTN NSF KDM2A CCDC70 C1GALT1 XRCC5 FRRS1L ASPG KCNS2 OR6C4 IFNG IRF3 TRIM8 DUSP26 ZNF704 LURAP1L LCN6 MKKS SFR1 CBX4 PRRG1 LCE1C VAMP3 KRT78 MIMS1 BMPER ZNF492 PPP2R5E RNF207 GRIK3 NCOA7 CGN OR52K1 SNUPN CSRNP2 PLPP2 SSX7 CEP97 APBA2 TLE1 AKAP13 DUSP2 VPS8 BMP4 NOS1 PDZK1 CCSER1 LONP1 EYA2 FGD3 LYZL6 PDK4 HSD17B3 DLX3 EPS8L3 CPOX XCR1 CRABP2 YTHDC1 FBXW7 AMER1 CSF3R MS4A2 NDUFS6 SIK3 GARIN6 CCKBR SORBS1 MAP3K3 ADGRD1 NDUFS8 GPR88 SLITRK1 APPBP2 GSC2 BEX1 FMO1 ZDHHC19 EIF4G2 ZNF280B KCNJ1 GNG12 CERKL CYP4F3 ARSJ SPARC CXCL5 SPATA31G1 HK2 LIMK2 RNF186 PRY2 MUC20 HTR5A MAST3 FOLH1 PIGR MRPL42 PDE4B RORC TCOF1 RARG CCNE2 PRELID3A ATP6V0D1 PHKG2 WDR20 LYRM9 DTX4 TMEM70 FEM1C HOPX ARHGAP28 TCF3 HINT2 PJA1 AMIGO1 RUNDC3B JAKMIP3 DEFA5 WNT2B UMODL1 IL3RA IL11RA EPB41 TEFM PLET1 PCGF2 CHD3 SSH1 PRRC2B OR2S2 MKX HAUS7 GLS EFHD2 PCNX2 ACSM3 CTXN3 CKM PLAGL1 NALF2 CILP CARD11 NEUROD1 TUBA4B ELOF1 PTP4A2 NLRP2 MYEF2 C1QTNF12 AUH ZNF580 NEGR1 SH3YL1 ELOVL7 ZIC4 SUN5 CYP19A1 SLC44A5 SMARCA1 ZNF544 PPIG TM4SF20 LIMS1 KLC1 ZFAND6 HSPA12B NBPF9 POU2AF3 ZNF521 PDPN PNPLA7 MGLL SLC6A9 SLC12A5 LHCGR GPR26 CC2D2B MALL SNRNP25 PRKCH PURG FSCN1 MCM6 B4GALT4 SIAH2 NCAPG2 HOXA4 GSE1 SYT1 ZNF628 GARIN5B CMAS SOD1 SYN3 TNRC6A ANKRD9 PAX9 ACADL SMPX CCZ1B ARMC7 COL8A1 SRPX2 ZNF782 RERE MYO9B CTNNA2 SERPINB5 TAAR2 GLDC CD59 DLL4 VPS16 STRADB PLAT PIAS2 ATP5PF PHTF2 RAB7A POU3F2 SOCS3 NECTIN3 TTLL5 PCDH11X LTAP1 OPN1SW SPAG11B SRGN SLC1A5 POLD1 FCHSD2 SLC25A37 TMEM207 SELL SERPING1 URAD ABR SLC19A3 DLGAP2 AIFM1 FRY ANKHD1-EIF4EBP3 SOD2 STARD8 PURA PROSER2 EXOSC3 BRD3OS C10orf71 PHF19 POLR3K TBL1XR1 APC2 ESRRG ITGAE FBXL5 ZC3H12B UFD1 TMEM143 CS NEDD8 CDA PLPBP SCAPER SLC9A2 NLRX1 MLN SLC6A15 ARHGAP40 CHD1 BCL11B TET3 EBF1 PKIB SETMAR NDUFAF3 MMP28 CCDC7 H2BC26 SHC3 GPRASP1 GPSM2 GFI1 PLEKHA7 SERP2 TFEB SAP130 TAS1R1 MAGI1 RBMY1E GMDS CLEC12B ZNF362
Column: 2040-2392-4-14-S4.xls-Sheet1-Nearest_Gene
Caption: ChIP-on-chip analysis revealed that a total of 2,76**4**  Additional file 4A table presenting a list of potential transcriptional targets of RORA identified by ChIP-on-chip analysis  Click here for file

Paper: PMC3665583
